Paper: PMC7000350
Source: Rummagene, which extracts columns of genes from supplementary tables. Genes are given as human symbols even where the study used another organism, and not in the table's order.

Column: mmc2.xlsx-HER2_regulate_genes-Supplementary_Table_2_Identification_of_HER2-regulated_genes_in_MCF10A_cells
Genes (781): ABCE1 ABHD1 ACER2 ACER3 ACO1 ACTBL2 ADAM12 ADAM23 ADARB1 ADCY7 ADGRB2 ADGRG2 ADGRL3 ADPGK ADRA1D AEN AFAP1L1 AFF2 AHSA1 AIM2 AIMP2 AIRIM AKR1B1 ALAS1 ALDH1B1 AMD1 AMIGO2 AMPD2 ANXA6 AOC3 AOX1 APLP1 APOBEC3B APOBEC3G AREG ARHGAP18 ARID3A ARID5A ARL13B ASAH2B ASB1 ASF1B ASPHD2 ATAD2 ATG101 ATG16L1 ATG7 ATP2B1 ATP6V0A2 AUNIP B4GALT7 BCAP29 BCL2 BDNF BET1 BHLHE41 BLM BMAL2 BRIX1 BRPF1 BRSK1 BTBD19 C11orf24 C14orf119 C19orf67 C1QTNF1 C1S C1orf174 C3AR1 CA12 CALM3 CAPRIN2 CAPSL CCBE1 CCDC137 CCDC190 CCDC3 CCDC71L CCDC86 CCL20 CCND1 CCNE1 CCNE2 CD1D CD59 CD68 CD74 CD83 CDC25A CDC45 CDC6 CDC7 CDCA4 CDCA7 CDH2 CDK2 CDKN1A CENPK CENPO CENPQ CERCAM CES1 CGAS CHD5 CHGB CHORDC1 CHRNA10 CHST10 CHST14 CHST2 CHST7 CHSY1 CIITA CISH CKAP4 CLIC1 CLSPN CMC2 COL16A1 COL24A1 COL27A1 COL6A1 COMMD5 COPS8 COQ10B COXFA4L3 CP CREB5 CRY1 CSF1 CSPG5 CTSC CTSL CTSO CTSS CXCL1 CXCL2 CXCL3 CXCL8 CYCS CYP1B1 DAAM2 DAB2 DAW1 DCBLD1 DCN DDIAS DDO DDX28 DDX55 DGAT2 DGKD DGKG DNAAF8 DNAJA1 DNAJB11 DNAJB5 DNAJC24 DNAJC9 DNER DNTTIP2 DOCK10 DOCK4 DPM1 DPYD DRC8 DSE DTL DUSP4 DUSP5 DUSP6 DZIP1 E2F1 E2F4 E2F7 EBNA1BP2 ECE2 EEF1AKMT1 EEF1E1 EEF2KMT EFR3B EHBP1L1 EIF2S1 EIF5A2 EIF5AL1 ELOVL4 EMG1 EML1 ENC1 ENOX1 EPB41L2 EPGN EPOP ERBB2 ERCC6L EREG ERGIC2 ERI1 ESCO2 ETV1 ETV5 EVI2A EVI2B EWSR1 EXO1 EXO5 EXOSC9 FAM111B FAM149A FAM156B FAM20C FARP2 FASTKD1 FASTKD2 FBXO10 FCAR FCGR2A FDXACB1 FEN1 FERMT1 FERMT3 FGF2 FGFR1 FGFR4 FGFRL1 FHOD1 FKBP14 FKRP FMN2 FOSL1 FOXA2 FRMD3 FRZB FSD2 FST FSTL1 FTSJ3 FZD1 G3BP1 GADD45A GALNT10 GALNT6 GAR1 GATA2 GBP3 GCH1 GCNT4 GCOM1 GDF11 GFAP GFPT2 GINS1 GINS2 GINS4 GJA3 GK GLIS3 GLRX GLT8D2 GMNN GNA15 GNG11 GNL2 GOLIM4 GPAM GPAT3 GPAT4 GPR155 GPR3 GPR63 GPSM1 GPX3 GRAMD2B GRPEL1 GSDMD GTPBP4 H1-1 H1-5 H2AC11 H2AC12 H2AC13 H2AC14 H2AC15 H2AC16 H2AC17 H2AC4 H2AC7 H2AC8 H2BC11 H2BC13 H2BC14 H2BC17 H3-3B H3C1 H3C10 H3C3 H4C1 H4C13 H4C16 HABP4 HACD3 HAUS7 HCST HENMT1 HIC2 HIF1A HK2 HLX HMGA2 HMGCS1 HMOX1 HNRNPAB HOXB9 HOXC8 HRH1 HS3ST3A1 HS3ST3B1 HSD11B1 HSPA12A HSPA14 HSPA1A HSPA1B HSPA6 HSPA8 HSPH1 HTR7 HTRA1 HYCC1 ICOSLG IDI1 IER2 IER3 IL13RA2 IL15RA IL1A IL1B IL1RAP IL24 IL27RA IL2RA IL33R IL4R IL6 IL7R INHBA INSC INSIG1 INSYN2B IRAK2 ISG15 ISYNA1 ITGA2 ITGA6 ITGAV IVNS1ABP IWS1 JAG1 JCAD KCNG1 KCTD14 KCTD15 KIFC3 KIRREL2 KLF11 KLHL5 KREMEN2 KRT6A LAMA2 LAMP3 LCE3D LETM2 LHFPL6 LHX1 LIG4 LIPT1 LMNB1 LNX1 LONRF1 LPAR1 LRP4 LRP8 LRRC59 LSG1 LTV1 LUC7L LYAR MAGOHB MAK16 MALL MAN1A1 MAP1LC3A MAP3K20 MAP6 MAP7D1 MARS2 MB21D2 MCIDAS MCL1 MCM10 MCM2 MCM3 MCM4 MCM5 MCM8 MCOLN2 MED31 MEFV MEIS3 METRNL METTL3 MFAP3L MICAL2 MIS12 MISO1 MLEC MLKL MMD MMP15 MMP17 MMP19 MPHOSPH6 MRC2 MREG MRPS23 MRTO4 MSMO1 MT1X MTFP1 MYO1B MYZAP NAMPT NANOS1 NAP1L3 NAP1L5 NASP NAT1 NAV3 NCEH1 NCR3LG1 NCS1 NDRG1 NDUFAF4 NDUFC2-KCTD14 NECTIN1 NEDD4 NEDD9 NFE2 NGEF NIBAN2 NIP7 NIPA2 NKX3-1 NLRP1 NLRP14 NME1-NME2 NOCT NOL12 NOL6 NOP56 NPR3 NRCAM NSG1 NSUN2 NUBP1 NXT1 OAF ODC1 ORAI2 ORC6 ORMDL1 OSTM1 P2RY1 P3H4 PACC1 PAG1 PAK1IP1 PALM2AKAP2 PANX1 PAQR5 PCDH7 PCDHGA12 PCDHGB3 PCED1B PCNA PCOLCE2 PDE2A PDE4B PDGFRA PDPN PET117 PFKFB3 PGAM4 PHF5A PHLDA1 PID1 PIGA PIGBOS1 PIGW PLA2G4F PLAU PLCXD1 PLD6 PLEK2 PLEKHG4 PLEKHO2 PLPP4 PLPP5 PLXND1 PMP22 PNO1 PNP PNPT1 POGLUT3 POLA2 POLD3 POLE2 POLE3 POLR2J2 POLR2K POLR3G POLR3K POP5 POP7 PPAN PPEF1 PPFIA4 PPID PPIF PPM1F PRDM1 PRDM8 PRKAR2B PRMT6 PRNP PROCR PRPS1 PRSS23 PSMB9 PSMD14 PTGDR2 PTGER2 PTGS2 PTPN1 PTPN22 PTPRE PTPRJ PTPRO PTPRZ1 PTS PTX3 PUM3 PYCR3 QPCTL QSOX2 RAB31 RAB3IL1 RAB5IF RAB8A RAD51 RAD51AP1 RAP1GAP2 RARS1 RBMS1 RCN1 RDH11 RELT RFC2 RFC3 RFK RHCG RIMBP3B RIMBP3C RMI2 RNF122 ROBO4 ROS1 RPS6KL1 RRP1 RRP15 RRP36 RRP7A RRP9 RTN4RL1 RUSC2 RUVBL1 S1PR3 SAA1 SAMSN1 SAP30 SCAMP5 SCML1 SCML2 SEC22B SEPTIN3 SERPINA1 SERPINB10 SERPINB4 SERPINB8 SERPINE2 SERPINH1 SEZ6L2 SFTPB SFXN5 SGPP1 SH2D5 SH3BP1 SH3BP5 SH3KBP1 SHANK3 SHISAL1 SIGMAR1 SIRAL1 SLC22A4 SLC25A15 SLC25A20 SLC25A33 SLC26A9 SLC2A13 SLC2A3 SLC2A6 SLC31A1 SLC35B1 SLC35B4 SLC35E4 SLC39A14 SLC39A8 SLC43A1 SLC44A1 SLC47A1 SLC6A6 SLFN12 SMC1A SMN1 SMN2 SMOC1 SMOX SMTN SNAI1 SNAPC4 SNRNP40 SNRPD1 SNX18 SOCS2 SP4 SPARC SPCS3 SPDYA SPESP1 SPHK1 SPIN2B SPOUT1 SPRR2A SPRY4 SQLE SRPRB SRPX SRSF12 SRSF5 SRSF7 SSR3 ST3GAL1 STARD4 STAT4 STC2 STEAP1 STEAP2 STIP1 STRIP2 STX2 SULF1 SURF6 SUSD5 SYDE1 TAF11 TAF13 TAF1A TAFA1 TBX3 TCHP TCOF1 TDG TEX30 TFRC TGDS TGFA TGFB2 TGM2 TIAM1 TIMCC TIMM17A TINF2 TIPIN TLCD3A TLCD5 TM2D2 TMCC3 TMEM132A TMEM132B TMEM154 TMEM158 TMEM208 TMEM214 TMEM45A TMEM54 TMEM86A TMSB4X TNFAIP3 TNFRSF12A TNFRSF6B TNIP1 TNIP3 TOE1 TOMM40 TPBG TPM4 TPST1 TPST2 TRAF2 TREM1 TRIB3 TRIM36 TRIM73 TRIM74 TRMT10C TRMT61A TRNT1 TSLIG3A TSPAN18 TSPAN9 TSPOAP1 TSR1 TTC4 TTPA TUB TUBA1B TUBB6 TXNDC15 TXNDC5 TXNDC9 UBE2G2 UBE2N UBE2T UGCG UGP2 UHRF1 ULBP2 UQCC4 USP18 UTP15 UTP6 VCAN VDR VMA21 VPS25 WDR17 WDR76 WIPI1 WNK2 WNT10B WNT5A WNT5B WWC2 YJEFN3 YRDC ZBED2 ZC3H12A ZCCHC17 ZCCHC24 ZCCHC9 ZDHHC6 ZEB1 ZMPSTE24 ZMYND15 ZMYND19 ZNF367 ZNF503 ZNF551 ZNF670 ZNF684 ZNF697 ZNF699

Column: mmc2.xlsx-HER2_regulate_genes-Unnamed_7
Genes (443): ABHD4 ABHD5 ABTB1 ACSF2 ACTMAP ADAMTS15 ADARB2 ADGRG1 ADGRL1 AHNAK2 AKAP3 ALDH3A1 AMY2B ANG ANK2 ANK3 APOBEC2 APOBR AQP3 ARHGAP23 ARHGEF37 ARID5B ATF7 ATOSA ATP10B ATP6V1B1 ATXN7L1 B3GNT7 B3GNT8 B4GALNT3 BACH2 BBOX1 BCL2L11 BCL6 BEST2 BICDL2 BLNK BMF BTBD8 BTG1 C11orf52 C11orf96 C1QTNF6 C1orf21 C1orf210 C1orf226 C2orf15 C6orf132 CA2 CACNA2D3 CACNB2 CALHM2 CAMK2N1 CAMSAP3 CAPS2 CASTOR2 CBLB CCDC163 CCDC85A CCN5 CD80 CDC42BPG CDKN1C CEBPA CELSR2 CEP126 CHAD CHN2 CHPT1 CITED2 CLDN1 CLDN16 CLIC3 CLU CNKSR3 COBL CPEB2 CPEB3 CRACDL CRB3 CREB3L4 CREBRF CREG2 CRLF1 CSF3R CSRNP3 CTDSP2 CXADR CXCR1 CXCR4 CYBRD1 CYFIP2 CYP1A1 CYP3A4 CYP3A7 CYP4B1 CYRIA DBNDD1 DBP DCAF4L1 DENND1C DEPTOR DHRS9 DIO2 DLG5 DLK2 DMGDH DNM3 DOCK8 DSC2 DSC3 DYRK1B EFCAB13 EFNA1 EID3 ELF3 ENTPD2 EPB41L1 EPB41L4A EPHA4 EPHB3 EPHB6 EPHX1 ERBB3 ERRFI1 ESRP1 ETNK2 ETS2 EVA1C EVPLL F5 FAAH2 FAM13A FAXDC2 FBXL16 FBXO32 FBXW10B FGF11 FGL1 FHAD1 FIBIN FLG FOLR1 FOSL2 FOXD4 FOXN3 FOXQ1 FPGT-TNNI3K FRK FZD10 GAS1 GATA3 GBP2 GCNT3 GHR GLCCI1 GLI3 GLUL GMPR GOLGA8R GRAMD2A GRB7 GREB1 GSE1 GULP1 HCAR2 HDAC5 HEXIM2 HOXA4 HPGD HRK HSD11B2 HSH2D HSPG2 IFITM10 IGSF9B IKZF2 IL12RB2 IL17RE IL22RA2 IL6R ILDR1 INMT IP6K3 IQCN IRF5 IRX5 JAM2 KCNB1 KCNK2 KCTD16 KDR KIAA0513 KIAA0825 KIF6 KITLG KLF15 KLF4 KLF6 KLF8 KLF9 KLHDC8B KLHL24 KLHL31 KLHL38 KLK7 KLRC2 KLRC3 KLRC4 KLRK1 KRT15 KRT23 LAMB4 LAPTM5 LARGE1 LHB LIFR LIPI LLGL2 LPIN1 LRP1 LRRC37A3 LTBP3 LVRN MACROD2 MAGEA12 MAML3 MAOB MAP2 MAP7D2 MAPK10 MAST1 MED12L MEGF11 MEGF9 MEIS1 MEP1B MFSD6 MINDY1 MISP MITF MLLT3 MMP7 MOB3B MPP7 MPV17L MRAP2 MST1 MTUS1 MUC1 MUC16 MUC21 MYBPC1 MYO5C MYPOP N4BP2L1 NEBL NEURL1B NFIB NFKBIL1 NGFR NHSL3 NIPSNAP3B NLGN4X NOXO1 NPIPB3 NR6A1 NUP210 OR2A7 OTUD7A OTUD7B PALM PAOX PARD3B PARD6A PARD6B PBX1 PCDH15 PCDH9 PCDHB4 PCLO PDK4 PELI2 PEX5L PGBD3 PHACTR3 PIK3C2G PIK3IP1 PIM3 PKP2 PLCB1 PLCZ1 PLEKHA7 PLSCR4 PLXDC2 PODXL POF1B PPARGC1A PPL PPM1L PPP1R16B PPP1R9A PPTC7 PRAF2 PRICKLE1 PRKG1 PROCA1 PROSER3 PROX1 PRR15L PRRG2 PRSS48 PSCA PTCH1 PTPN14 PTPRS RAB30 RAB41 RAPGEFL1 RASEF RASGRF2 RASSF5 RBMS3 REL RETREG1 RFX3 RGCC RHOU RNASE4 RNF152 RNF39 RORA RORC RYR1 S100A14 SAMD12 SATB1 SBK1 SCARF2 SCNN1B SCNN1G SELENOP SEMA4G SEMA6A SEMA6D SERPINA5 SERTAD4 SESN3 SEZ6 SFMBT2 SHF SLC10A6 SLC12A6 SLC12A7 SLC16A14 SLC27A3 SLC29A3 SLC36A3 SLC44A2 SLC7A7 SLC9A9 SLC9C1 SNCA SNCAIP SORBS2 SORL1 SORT1 SPATA12 SPATA6 SPDYE3 SRGAP2 SRGAP3 ST6GAL1 STAT5A STPG2 SULT1E1 SUSD1 SYBU SYK SYNE1 SYNE2 SYNE4 SYNGAP1 SYNPO TACC2 TAFA2 TAS2R13 TBC1D3E TCF7L2 TCP11L2 TDRD5 TENM1 TESK2 TFCP2L1 TGFBR3 TGM4 TINCR TJP3 TMEFF2 TMEM139 TMEM238 TMEM61 TMEM63C TMPRSS5 TNFSF10 TNFSF11 TOP6BL TOX TRAPPC9 TRIM35 TRPV4 TSACC TSC22D3 TSHZ2 TSTD1 TXNIP UBL3 UBN2 ULK1 UNC5B VAV3 VEGFD VILL VWA5A WDR31 WFDC2 WNT16 ZBED3 ZBTB16 ZBTB20 ZBTB43 ZBTB7C ZFHX2 ZKSCAN3 ZNF302 ZNF467 ZNF488 ZNF596 ZNF608 ZNF771 ZNF821 ZNF836 ZSCAN31

Column: mmc2.xlsx-PHF8_DRG_in_HER2_signaling-Supplementary_Table_3_Identification_of_PHF8_differentially_regulated_genes_in_HER2_signalling_in_MCF10A_cells
Genes (252): ABHD1 ABHD4 ACER3 ACO1 ACTBL2 ACTMAP ADARB2 ADGRL3 ADRA1D AIM2 ANK2 APOBEC2 APOBEC3B APOBEC3G AREG ARHGAP23 ARID5A ARID5B B3GNT7 BCAS3 BCL6 BTG1 C12orf76 C19orf67 C1S C1orf226 CA12 CAPSL CBLB CCDC190 CCDC3 CCDC71L CD1D CD74 CD80 CD83 CDC6 CEBPA CHD5 CHGB CHPT1 CHST7 CIITA COL16A1 COL24A1 COQ10B CREBRF CREG2 CXCL8 CXCR4 CYFIP2 CYP1A1 CYRIA DAB2 DCAF4L1 DCBLD1 DCN DHRS9 DNER DOCK4 DOCK8 DSC3 E2F1 EPB41L4A EPHA4 EPHX1 ETNK2 EXO5 F5 FAM111B FBXW10B FERMT3 FGF11 FLG FOXA2 FOXD4 FRZB FST GCLC GCNT4 GCOM1 GFAP GFPT2 GK GLCCI1 GLIS3 GLRX GNG11 GOLGA8R GPAT3 GPR63 GPX3 GSE1 H2BC11 HABP4 HCST HMOX1 HSH2D HTR7 HTRA1 IGSF9B IL12RB2 IL15RA IL17RE IL1RAP IL24 IL6 INMT INSIG1 JCAD KCNB1 KCNK2 KIAA0513 KIAA1671 KIF6 KLF9 KLHDC8B KLHL24 KLRC2 KLRK1 LAMA2 LAMB4 LARGE1 LHFPL6 LIPI LPAR1 LRRC37A3 LYAR MAGEA12 MAN1A1 MAOB MAP6 MAST1 MB21D2 MBTD1 MEGF11 MEGF9 MMP19 MRAP2 MYO1B MYPOP MYZAP NAMPT NAP1L3 NEURL1B NGFR NIPSNAP3B NLGN4X NME1-NME2 NPIPB3 NPR3 NR1D2 NUP210 NUTM2A OR2A7 PAG1 PCDHGA12 PCDHGB3 PCOLCE2 PDGFRA PID1 PIK3C2G PLCB1 PLPP4 PODXL PPEF1 PPM1L PPP1R9A PRAF2 PRKAR2B PRNP PROSER3 PROX1 PRR15 PRSS23 PTGER2 PTPRO PTPRS PTPRZ1 RBMS3 ROBO4 RYR1 SAA1 SAMD12 SAMSN1 SEMA6A SEPTIN3 SERPINB10 SERPINE2 SERPINI1 SERTAD4 SFMBT2 SFXN5 SH3BP1 SHISAL1 SLC16A14 SLC25A33 SLC2A6 SLC39A8 SLC43A1 SLC9C1 SNAI1 SNX18 SORT1 SPATA6 SPDYE3 SPIN2B STAT4 STAT5A SULF1 SULT1E1 SUSD1 SYK SYNE1 SYNGAP1 SYNPO TCF7L2 TDRD5 TGFA TGFB2 TGFBR3 TGM2 TGM4 TMEM132B TMEM139 TMEM61 TMEM63C TMEM86A TMPRSS5 TNFRSF6B TNIP3 TOX TRIM73 TRIM74 TSC22D3 TSHZ2 TSPAN9 TSPOAP1 UBL3 UGP2 ULBP2 VWA5A WDR31 WNT5A WNT5B ZBED3 ZFHX2 ZFYVE1 ZMYND15 ZNF302 ZNF684 ZSCAN31

Column: mmc2.xlsx-Detailed_groups_of_PHF8_DRG-Supplementary_Table_4_Clusters_of_PHF8_DRG_in_HER2_signalling_in_MCF10A_cells
Genes (161): ABHD1 ABHD4 ACER3 ACO1 ACTBL2 ADGRL3 ADRA1D AIM2 APOBEC3B APOBEC3G AREG ARID5A ARID5B BCAS3 BCL6 BTG1 C12orf76 C19orf67 C1S CA12 CAPSL CBLB CCDC190 CCDC3 CCDC71L CD1D CD74 CD83 CDC6 CEBPA CHD5 CHGB CHPT1 CHST7 CIITA COL16A1 COL24A1 COQ10B CREBRF CREG2 CXCL8 CXCR4 CYP1A1 DCBLD1 DCN DHRS9 DNER DSC3 E2F1 EPHX1 ETNK2 EXO5 FAM111B FERMT3 FGF11 FOXA2 FRZB FST GCLC GCNT4 GCOM1 GFAP GFPT2 GK GLCCI1 GLIS3 GLRX GNG11 GPAT3 GPR63 H2BC11 HABP4 HCST HMOX1 HTR7 HTRA1 IL15RA IL1RAP IL24 IL6 INSIG1 KCNB1 KCNK2 KIAA0513 KLF9 KLHDC8B KLHL24 KLRC2 KLRK1 LAMA2 LHFPL6 LPAR1 LYAR MAN1A1 MAP6 MB21D2 MEGF9 MYO1B MYZAP NAMPT NAP1L3 NEURL1B NGFR NIPSNAP3B NME1-NME2 NPR3 NR1D2 PAG1 PCDHGA12 PCDHGB3 PCOLCE2 PDGFRA PID1 PLPP4 PPEF1 PPM1L PRKAR2B PRNP PRR15 PRSS23 PTGER2 PTPRO PTPRZ1 RBMS3 SAA1 SAMSN1 SEPTIN3 SERPINB10 SERPINE2 SH3BP1 SHISAL1 SLC16A14 SLC25A33 SLC2A6 SLC39A8 SLC43A1 SNAI1 SNX18 SORT1 SPIN2B STAT4 TGFA TGFB2 TGFBR3 TGM2 TMEM86A TNFRSF6B TNIP3 TRIM73 TRIM74 TSC22D3 TSHZ2 TSPAN9 TSPOAP1 UGP2 WNT5A WNT5B ZFYVE1 ZMYND15 ZNF684 ZSCAN31

Column: mmc2.xlsx-Detailed_groups_of_PHF8_DRG-Unnamed_3
Genes (91): ACTMAP ADARB2 ANK2 APOBEC2 ARHGAP23 B3GNT7 C1orf226 CD80 CYFIP2 CYRIA DAB2 DCAF4L1 DOCK4 DOCK8 EPB41L4A EPHA4 F5 FBXW10B FLG FOXD4 GOLGA8R GPX3 GSE1 HSH2D IGSF9B IL12RB2 IL17RE INMT JCAD KIAA1671 KIF6 LAMB4 LARGE1 LIPI LRRC37A3 MAGEA12 MAOB MAST1 MBTD1 MEGF11 MMP19 MRAP2 MYPOP NLGN4X NPIPB3 NUP210 NUTM2A OR2A7 PIK3C2G PLCB1 PODXL PPP1R9A PRAF2 PROSER3 PROX1 PTPRS ROBO4 RYR1 SAMD12 SEMA6A SERPINI1 SERTAD4 SFMBT2 SFXN5 SLC9C1 SPATA6 SPDYE3 STAT5A SULF1 SULT1E1 SUSD1 SYK SYNE1 SYNGAP1 SYNPO TCF7L2 TDRD5 TGM4 TMEM132B TMEM139 TMEM61 TMEM63C TMPRSS5 TOX UBL3 ULBP2 VWA5A WDR31 ZBED3 ZFHX2 ZNF302

Column: mmc2.xlsx-PHF8_DRG_in_enriched_path-Supplementary_Table_7_PHF8_most_differentially_regulated_genes_contribute_to_enriched_Hallmark_pathways
Genes (60): APOBEC3G AREG ARID5B BTG1 C1S CA12 CBLB CD1D CD74 CD80 CD83 CDC6 CIITA COL16A1 CXCR4 CYFIP2 CYP1A1 DAB2 DCN DOCK4 E2F1 EPHX1 F5 FST GCLC GFPT2 GLRX GNG11 GPX3 HMOX1 HTR7 HTRA1 IL15RA IL6 INSIG1 KLRK1 LAMA2 LPAR1 LYAR MAN1A1 MAP6 NAMPT NR1D2 PCOLCE2 PRKAR2B PRNP PTGER2 RYR1 SERPINE2 SLC2A6 SLC39A8 STAT4 SYNE1 SYNPO TGFA TGFB2 TGFBR3 TGM2 UGP2 WNT5A

Column: mmc2.xlsx-PHF8_DRG_in_enriched_path-Unnamed_5
Genes (14): APOBEC3G CA12 CD74 DCN GNG11 KLRK1 LAMA2 LPAR1 MAN1A1 NAMPT PRNP PTGER2 SLC2A6 TGFBR3

Column: mmc2.xlsx-PHF8_DRG_in_enriched_path-Unnamed_7
Genes (8): C1S DCN INSIG1 NAMPT PTGER2 SYNPO TGFB2 TGM2
